Paper: PMC11383995
Source: Rummagene, which extracts columns of genes from supplementary tables. Genes are given as human symbols even where the study used another organism, and not in the table's order.

Column: NIHPP2024.08.28.609802v1-supplement-2.pdf-2-Unnamed_0
Genes (14): CCL5, CCL25, PF4, TIMP1, CXCL2, KITLG, TNFRSF1A, CCL17, CCL3, CCL1, CCL19, CCL20, CXCL9, TNFRSF1B

Column: NIHPP2024.08.28.609802v1-supplement-2.pdf-41-UpreCgCuLla3ted_n_246
Genes (5): KITLG, CCL19, CXCL2, CCL20, PF4
